Paper: PMC11171256
Source: Rummagene, which extracts columns of genes from supplementary tables. Genes are given as human symbols even where the study used another organism, and not in the table's order.

Column: cancers-16-02017.nxml-Table_1-Gene_s
Genes (23): AKT1 APC ASXL1 ATM CDC73 DICER1 EZH2 FLCN HRAS MEN1 NF1 NF2 PHOX2B PTEN RB1 RET RUNX1 STK11 TRIM37 VHL WAS WRN WT1
